Paper: PMC9218451
Source: Rummagene, which extracts columns of genes from supplementary tables. Genes are given as human symbols even where the study used another organism, and not in the table's order.

Column: sj-docx-1-cll-10.1177_09636897221106996.docx-0-Gene
Caption: sj-docx-1-cll-10.1177_09636897221106996 – Supplemental material for Cryo-Temperature Pretreatment Increases the Pro-Angiogenic Capacity of Three-Dimensional Mesenchymal Stem Cells via the PI3K-AKT Pathway  Click here for additional data file
Genes (9): BDNF, FGF1, FGF2, GAPDH, HGF, KITLG, MMP2, NDUFS6, NGF
